Source: Rummagene, which extracts columns of genes from supplementary tables. Genes are given as human symbols even where the study used another organism, and not in the table's order.

Genes (482): MAGI1, PIK3R1, HFE, JAM3, GABRB3, SRGAP1, GJC1, WWTR1, TEK, TIMP2, POTEM, ACTC1, TSHZ2, SYCP1, BMPR1A, TMC8, RAB9B, ECRG4, EFEMP1, MITF, RAMP3, DNASE1L3, DNAH3, CCDC3, SYNPO, PTPRB, SH3GL3, PRELP, CNTN1, GFPT1, CLIC5, PIP5K1B, ZFPM2, CSF2RB, TRIM72, SCD5, RBFOX1, MPV17L, LONRF2, NRAP, FCRL4, CNTNAP3, DMRTA2, SPARCL1, CSRP3, PDE1A, HSP90AB1, TMEM88, P2RY14, MYOZ2, TAT, ACRV1, ATP2B4, LAMC1, MYLK, IQCH, TSPAN5, HJV, LIFR, DSPP, TNNC2, AMPD1, STAC3, PCP4, IGFBP5, SLCO1C1, SVIL, FOXP2, ZFHX4, CKMT2, OSR2, LAMA2, ATP1B4, ERG, DES, GABRG1, PDE1C, CYP2C9, AEBP1, BOLL, SLN, NPHP1, GPRASP1, TCF21, ADAM22, BEST3, CSRNP3, CDC42EP5, NFIA, TPM2, MYO1G, TMOD1, XIRP2, OSBPL8, DNAH6, RNF115, ITGA8, ADRA2A, APLNR, PRKAA2, RBPMS, TNNI1, MGP, CNTN4, IGF1, PRLR, MYOM1, ZNF593, CAV2, LRRC39, SEMA3G, RIMS2, PDE3A, ARHGAP6, MARK1, RBM6, IP6K3, AKT3, ABCA8, HSPB7, RMND5A, GIMAP4, EEF1A2, ETV1, CALD1, LMOD3, FCN3, CCDC169, TSC22D1, CA12, LDB2, SBSPON, PKIG, PBX1, IFI44, FLNA, ACTN1, MEF2C, MYOZ1, TRPC1, PPP1R16B, GIMAP1, CA3, SPATA18, CACNG6, SRL, PM20D2, RNASE1, KDM5A, KDR, FLNC, ANKMY2, SMYD1, SLMAP, BSPRY, MDM2, DENND1B, NPAS3, ST6GALNAC3, PAPPA, MYL9, PDE5A, PPP1R14A, ACTN2, GUCY1A1, CALCA, MRGPRF, KCNH7, MYH11, PPP1R9A, PKIA, EDIL3, GJA5, SPIB, TMEM178B, FAM107A, TRIM48, GSAP, CAND2, COQ8A, PGM5, MNDA, DCN, CSRP1, H2AC25, CASQ2, CDC42EP3, FAM167B, CD99, LIMA1, ALPK3, FAM184A, ITGBL1, PADI2, GPX4, MYPN, TNNC1, CYBRD1, PTPRG, MMP16, SVEP1, NEGR1, PSG6, EFCAB7, NTRK2, KLF2, ELAPOR1, MYO1B, NRIP2, SOX6, MYOT, GIMAP6, ADGRG6, MYBPC1, FOXF1, PRUNE2, MEGF10, CYYR1, C3orf70, RNASEH2B, UNC45B, DSTN, SLC4A4, FERMT2, RFTN1, CRIM1, TRIM4, ACTA2, ZNF445, ZNF677, COL14A1, NTRK3, MAMDC2, ANK2, GAS1, ANK3, SHANK2, MYF6, SYTL2, DDR2, NR0B1, CRYAB, FAM13A, PRKAR2B, CES3, SGCG, ANGPTL1, C9orf72, FBN1, DCLK1, FXYD6, MPZL2, ABCC9, GRIK2, PMP22, STRN3, LTB, PLCG2, FAM13C, CPXM2, FAS, LRRN4CL, MYBPC2, MMRN2, TJP1, CNN1, TTN, PDZRN3, FLRT3, ELAVL4, NEB, CPSF2, BHLHE22, ADAD1, CXADR, RBMS3, C2orf68, NECTIN3, RUNX1T1, FIGN, PRKG1, MAB21L2, DIO2, EMCN, TMEM47, MUC1, SYNM, KCNMB1, OGN, PTGER4, SRPX, PODXL, FILIP1, ID3, TRDN, PDLIM3, CHRDL1, RCAN2, EPOR, ACTG2, CAP2, SERPINF1, MYL2, AOC3, NR2F2, KCNMA1, EHF, GALNT5, CPED1, ABRA, ADGRL3, TBX18, SULF1, PPP1R12B, ANKRD6, SCRG1, JAML, PALLD, ATP6V0D2, PLN, SLCO1A2, RETREG1, KCNQ5, HNRNPR, ERBB4, MEIS1, KIF6, DNAH7, A2M, FLRT2, GLT8D2, SGCD, OPHN1, LHFPL6, SMPX, COL12A1, ENAH, TNNI2, COL25A1, TNS1, HSPB1, LPP, LRCH2, USP13, RBM24, KLHL31, SCUBE2, AGR2, SOCS6, OLR1, MFAP4, ARHGAP31, ANKRD18A, ARPP21, GIMAP8, PARM1, YAP1, ZEB1, AGR3, AIF1, ANTXR1, ADARB1, CACNB1, PATJ, GNB4, PLCL1, NRIP1, SYNPO2L, GAS7, TEP1, AGTR1, C1QTNF7, KLHL41, HEY1, TAGLN, COBL, PDE4DIP, SORBS1, GDA, LMOD2, HMGA2, DEPDC1, CRACD, UGDH, CYP19A1, HTR2A, VCAM1, ATP1A2, FHL1, TPM1, LMO2, FAM171A1, KLHL4, TYRP1, SLITRK6, IRF7, ATP8B3, PARVA, KCNQ1, PLPPR4, SPOCK3, DDIT4L, FBLN1, CAV1, RICTOR, CLDN5, PTN, NEXN, ARMCX1, CYLD, APOBEC2, DPYSL3, MYOCD, NDN, RAPGEF4, ROBO4, MAOA, RSPO3, NAV3, SLC9B1, PRKAR1A, DPYSL2, RBPMS2, CYP1A2, SH3BGR, SPAG9, KBTBD12, HSPB8, UBE2W, HSPB6, OLFML1, IRAG1, DKK3, TSPAN7, BOC, TMOD4, PON1, THY1, MSRB3, MICAL2, EPS8, LRRC2, JAK2, TCIM, CMYA5, JAM2, MYCT1, ADCY2, PLSCR4, MYOM2, MAP3K20, SMOC2, PKN2, ADGRF5, TTBK2, ARHGAP15, ABI3BP, MB, FGL2, AGT, CLOCK, C18orf54, HERC1, CASQ1, LDB3, SERPINB13, TXLNB, ELN, KLF9, RECK, TIMP3, FMO3, JMJD1C, DPT, CAMK2D, PTGIS, CHRNA1, HHATL, RASL12, LMOD1, ZNF479, CYP1B1
Column: mmc10.xlsx-Table_S18-Table_S18_List_of_484_genes_coexpressed_with_SYNPO2
Caption: Table_S18_S20

Genes (42): GUCY1A1, SYNM, MAB21L2, HSPB8, PLN, FERMT2, SPARCL1, MSRB3, AOC3, MYL9, ACTA2, FHL1, A2M, LRCH2, MGP, MRGPRF, IGF1, ZEB1, TAGLN, LDB3, MYH11, PPP1R12B, FXYD6, MYLK, NEXN, TNS1, MEIS1, CSRP1, ANK2, DDR2, MYOCD, DES, BOC, CNN1, EFEMP1, ACTG2, IRAG1, KCNMB1, CHRDL1, COL14A1, PDLIM3, LMOD1
Column: mmc10.xlsx-Table_S19-Unnamed_1
Caption: Table_S18_S20

Paper: PMC8239731
